Gene lists read by software from the paper's tables and supplementary files (Rummagene). Names were converted to human gene symbols, whatever the organism studied; row order is not kept.

Genes (8): HMOX1, MMP1, PARP1, PDE4A, PDE4B, PDE4C, PDE4D, PTGDR2
Column: IID3-13-e70306.nxml-Table_3-Genes

Paper: PMC12705339
